Paper: PMC12611770
Gene lists read by software from the paper's tables and supplementary files (Rummagene). Names were converted to human gene symbols, whatever the organism studied; row order is not kept.

Column: 41586_2025_9521_MOESM4_ESM.xlsx-Table_S2-Supplementary_Table_2_Summary_of_genomic_regions_targeted_for_sequencing
Genes (14): ARID1A, EP300, FGFR3, FOXQ1, KDM6A, KMT2C, KMT2D, NOTCH2, PIK3CA, RB1, RBM10, STAG2, TERT, TP53

Column: 41586_2025_9521_MOESM4_ESM.xlsx-Table_S6-Supplementary_Table_6_Signals_of_positive_selection_on_mutations_in_genes
Genes (15): ARID1A, CDKN1A, CREBBP, EP300, FGFR3, FOXQ1, KDM6A, KMT2C, KMT2D, NOTCH2, PIK3CA, RB1, RBM10, STAG2, TP53

Column: 41586_2025_9521_MOESM4_ESM.xlsx-Table_S7-Supplementary_Table_7_Association_between_clinical_variables_and_the_metrics_of_mutation_rate_and_clonal_selection
Genes (13): ARID1A, CDKN1A, CREBBP, EP300, FOXQ1, KDM6A, KMT2C, KMT2D, NOTCH2, RB1, RBM10, STAG2, TP53
